Gene lists read by software from the paper's tables and supplementary files (Rummagene). Names were converted to human gene symbols, whatever the organism studied; row order is not kept.

Genes (114): GOLGA8A, RBMXL1, FCGBP, ATP6AP2, USP26, SGPL1, MAT1A, PPIP5K1, ERBIN, RNF215, ZFAND4, PABPC3, EVI2A, KIF21A, ZNF417, RASA1, USP28, CFAP44, PROSER1, EIF4G2, UNC5A, SPESP1, PODXL2, ARID4B, TEX15, FRYL, ABCC6, CTBP2, RAB34, NUP214, CYYR1, ECI2, COL12A1, PPRC1, PCDH18, ITPR2, GZF1, FLG, CT45A3, OR4M1, ADGRF5, MAGI2, MYH3, GPRIN1, ZACN, HKDC1, ZSCAN18, ANKRD44, EEF1A1, LRP1, TES, ERMN, RIMS2, SEC31B, NFKBIZ, MRPL21, NUP35, PEAK1, PINK1, KRABD2, RGPD5, NBPF15, RSPO1, TPTE, MMRN1, GGTLC2, GRIK3, GGT1, TAF1L, TF, TBC1D15, AVIL, TTLL7, TIGD2, ARAP2, VSTM1, GTF2I, OR2T5, IGSF10, OR10K1, ZNF546, ARHGEF5, ZNF587, GALNT8, ITPR3, RABEPK, MAS1L, CA4, ANAPC1, AHCY, POLK, CCDC86, DHX35, FAABTP, LRRC66, LRIG3, ARSD, FRG1, SLC26A3, ALDOA, ZNF335, MRGPRX3, KRT80, ANKRD20A1, DDIAS, LGALS9, SLC30A7, ACADVL, MUC17, ITGB1BP1, PIWIL4, SHROOM1, CTTN, AGAP4
Column: 1471-2407-14-470-S1.xlsx-Family_1-Supplementary_table_1A_Variants_detected_in_breast_cancer-affected_members_of_family_1
Caption: cancer-affected family members are breast cancer-associated, variants in each data set were filtered by: **1**  Additional file 1: Table S1Variants detected in breast cancer-affected members in three BRCAx familial breast cancer families. Table S1A. Family 1; Table S1B. Family 2; Table S1C. Family 3; Table S1D. Variants shared among the three families; Table S1E. Variants validated by Sanger sequencing  Click here for file

Genes (59): DUSP16, ADA, SPDYE2, PRAMEF13, TUBA3D, INTS11, NOTCH2, KIF18A, ITGA10, PNN, ANKMY1, SPANXA1, GALNT9, DNAH14, BAZ1A, KAT6B, HOXA9, GAGE12D, OSBPL7, DCAF12, NOMO2, RBMXL1, DHX57, PSG5, CALB1, RGPD5, ABTB3, CDAN1, EIF3F, LPA, ADSS2, CDH18, GOLGB1, NBPF15, PSMG1, MLC1, RASA4, APC2, MAPK7, TNXB, SNAP23, AMY1A, BDH1, UBE2Q2, ENO3, AASS, STARD5, PSG3, GBGT1, PRAMEF15, FRG2, TRIO, PSG11, B4GALNT2, TRIT1, TSSK4, VCAN, TEKT4, UHRF2
Column: 1471-2407-14-470-S1.xlsx-Family_2-Supplementary_table_1B_Variants_detected_in_breast_cancer-affected_members_of_family_2

Genes (111): NOMO2, STN1, TBC1D3B, H2AC11, GALNT1, CLCA1, FRG2, REST, TBC1D3, DOCK5, FAF1, KIF1B, FLAD1, SP3, ZNG1F, FRG2C, WSCD2, ASTN1, GPRIN1, GPAT4, NUP214, FBXO27, RGPD5, SYNE1, ABCA12, INPP5B, RASA4, FRG1, IFT81, ANKRD20A1, VWF, PABPC3, ITGAD, KIFAP3, ANKRD12, SLC2A7, RGPD3, NBPF15, EEF1A1, RUFY1, TYRP1, MED13, CSMD3, WBP4, PRAMEF15, ESYT3, DUSP11, PHLDB2, DNAH5, ITGAX, NANP, MYO1D, SLC35F5, MYRIP, ATP13A2, PNO1, GBF1, AGAP4, SMOC1, ADCY9, IGSF10, CTBP2, ACADVL, POTEB, NOMO1, GGTLC2, PPP6R2, ACSS3, CELSR2, ARHGEF35, FAM120A, KRTAP5-7, KIF25, LAMC3, BCLAF1, MME, ZNF217, GIGYF2, LACRT, ACSL3, ELMOD2, CD180, RPGR, NOMO3, RGPD4, IGHMBP2, UBOX5, CC2D1B, HSD3B2, RASSF4, CFAP61, METTL5, PXK, OTOP2, MUC17, LRRC42, PHKB, USH2A, HABP4, ZNF264, FYB2, SLC9A1, COBLL1, MCTP2, TEX35, NIN, PRB1, ANO10, FKTN, PHYKPL, FLG
Column: 1471-2407-14-470-S1.xlsx-Family_3-Supplementary_table_1C_Variants_detected_in_breast_cancer-affected_members_of_family_3

Genes (51): RASA1, CELSR2, HABP4, HSD3B2, DUSP11, POLK, FAF1, FLAD1, CALB1, BCLAF1, COL12A1, FYB2, MCTP2, ATP13A2, PEAK1, DUSP16, TSSK4, DNAH5, CFAP61, GOLGB1, STK38, GALNT9, PPP6R2, ACSS3, RNF215, TEX15, FBXO27, LRRC42, KAT6B, ABCC6, NANP, USP28, COBLL1, PHLDB2, PHKB, AVIL, ACADVL, NOTCH2, BAZ1A, ANKRD44, RPGR, KIF25, TIGD2, SLC9A1, BDH1, LRRC66, ADCY9, ITPR2, PINK1, STARD5, NUP35
Column: 1471-2407-14-470-S1.xlsx-Validated_variants-Table_1D_Shared_variants_in_each_of_the_three_families_validated_by_Sanger_sequencing

Genes (22): ADRA2A, TNK2, POLQ, NFRKB, LIG4, SMG1, PHKB, NANP, UBE2L3, ABL1, RAD23B, LIG1, GATA3, NOTCH2, POLK, PPFIA4, JAKMIP3, KAT6B, NFKBIZ, PRKCQ, GPRIN1, PINK1
Column: 1471-2407-14-470.nxml--Gene
Caption: variants as the putative predispositions in Family I, II, and III, and probands (Table **3**)  Putative predispositions in familial breast cancer families and probandsGPRIN1PINK1POLKKAT6BNOTCH2NANPPHKBJAKMIP3POLQDUX2UBE2L3RAD23BGATA3LIG1LIG4ABL1TNK2NFRKBNFKBIZSMG1PRKCQADRA2APPFIA4

Genes (484): SPTBN2, SPANXA1, ADAD2, FNBP1, DCAF10, KRT7, OBSCN, OR4F6, NFRKB, UBE2L3, OGA, CENPP, SLC44A5, ZNF341, KIAA1549L, MR1, MUTYH, RUMY4, PEX6, PRAMEF20, LMO7, DNAH1, MST1, SRRM2, FAM120B, EPAS1, SLC38A10, DTX2, CAPN9, NOTCH2, INTS4, CCDC8, PRAMEF14, CATSPERD, ADAM29, EBNA1BP2, ACE, AKAP9, SIGLEC5, SYDE2, OPN1MW, USP2, NCAPD2, ADRA2A, PADI4, SERPINA3, PITRM1, COL21A1, TEKT4, TEK, WASHC2C, CDC45, TGM1, GATA3, NAT10, KRT13, BCKDK, PPFIA4, KXD1, SPATA31A3, SP100, IGSF3, FAM20C, CDH1, PDCD6, PPIP5K1, TNRC18, SGO1, MAST4, OR2T29, PRKCQ, OR6C75, ESF1, NAGK, FAM86B2, DMBT1, NAGA, TGIF1, ADAMTS10, ATP2C2, PLPPR4, CLEC18C, HARS1, MUC5B, TBX22, DCAF11, ADPGK, ASAH2, STAG2, THBS4, SLC27A1, NBAS, LIG1, AIFM1, PTPRD, CCDC102A, MUC4, PCNX1, LOXL3, RDH8, ABCB9, CDC27, ECPAS, AHNAK, CCDC81, RRN3, MMS19, ATG9A, CDH3, NBPF15, RGPD5, HSPA2, CSGALNACT1, TRAPPC13, ACSS3, RIMBP3B, CCHCR1, KIF2C, BEST3, TACC2, DNAH3, KCNG1, TUBGCP6, PLA2G4E, SPATA31A1, ZNF574, RAD23B, MPO, PEX14, AP3D1, MAN1C1, REC8, ACSS1, KAT6B, EML5, NCF4, RGPD1, PIEZO1, TCF20, LAPTM5, SOAT2, TENM1, ADGRB3, DPY19L4, GIGYF2, RNF186, LIG4, WDR5B, ZNF486, ZC3H4, DENND2C, SKA1, APPL2, MID1, DNAH5, MKI67, HIP1R, ZNF471, GDPD2, JAKMIP3, SLC35E2B, WASHC5, ABCA1, KIF1A, KLHDC2, ZNF493, NEB, PRAMEF7, TM2D1, H2AC12, ABCA13, CYBRD1, LARP1, CDK11A, TUBB2A, PRRT2, RGPD3, ALPK3, KIRREL2, KDM4E, CTAGE9, SIL1, HAP1, TCTN3, PLEKHA3, AOAH, NCEH1, BST2, SPG11, TMPRSS9, CCDC112, TBC1D3H, AQP6, HLF, DHX38, SEZ6L, ZW10, MTTP, SOS1, BOP1, ARFGAP2, VWDE, GUF1, LRP1B, GCAT, LRRC14, CCDC13, TAF5L, TNXB, PDPK1, CAPSL, MGAM, NRXN3, SLC27A6, AMY1A, SP140, GCN1, MUC16, PNPLA7, TPPP3, KIF19, CHCHD5, RIPOR1, RAPGEF3, GLB1L2, TBC1D3B, SPATA31A5, NHSL3, CARMIL3, KRTAP5-11, FIMP1, USP37, SPIB, MYOM2, RGPD4, CELSR2, ECD, CACNB2, COL4A3, SYTL3, ARHGAP24, SPATA31F1, CHD9, CSRNP3, ASPM, SRP9, AGAP4, RBM43, PIK3C3, PAPLN, STRC, ADH4, ETNK1, NBPF6, AP4E1, TAF1, CCM2L, GGT5, DIAPH1, ARSD, FAM86B1, TGM2, PREPL, ZBBX, PADI1, ASXL1, RASAL2, BCAP31, PRAMEF5, NOL11, C7, OR8B3, GCSH, RIMBP3, IQCF6, KLHL18, SREBF1, FAM111B, MYO19, FBLN1, EPS15, EEF1A1, ZNF117, SEMA3E, BTAF1, TRAPPC11, PCDHGB7, TSHZ3, GDF2, NR1H2, GABRR1, TMCC2, CEP295, SYNE1, DISC1, VWF, TYRO3, OBP2B, POLQ, KLHL33, RASA4, PRDM15, LANCL1, ABL1, GTF2I, GREB1L, SAMSN1, CD22, ANLN, VPS28, FAT1, PDGFRA, CGAS, EP400, TBC1D3C, ROBO4, CPED1, RASSF2, NPM3, MPHOSPH8, ITIH6, CTBP2, NOMO2, MUCL3, RABEP2, CENPF, FGD3, TAPT1, MRPL45, GART, LRRC15, TMC5, ANKRD20A1, MICAL3, DNER, FSTL4, CRTAC1, TPBG, GON4L, ZDHHC13, SPINK4, HTT, DOCK9, FRMD4A, PLCB4, ABHD17A, DRC7, NVL, TCAF2, CEP128, TLE1, ZNF778, PEX2, PARP6, SCN3B, HTRA3, CAND2, ADGRL3, SMG1, FCGBP, RTTN, SLC7A14, TUBB1, ATXN2, TMEM132E, MUC6, ZNG1F, MTHFSD, CASK, CAMSAP2, SAFB2, HTR3B, PRAMEF15, CNTN5, MAN2C1, VPS26B, ABCB8, RBM20, FAM168B, NBPF11, NFKBIZ, TECPR2, OR2G2, KRT76, REG1A, NRXN1, LYST, SKA3, SALL2, AGAP9, EPS8L3, SCN11A, GRHL3, PPIH, WASHC2A, PRAMEF17, CNTNAP4, ARHGEF17, CCSER2, SCUBE2, PRRC2B, PCDHB11, COL18A1, CDH13, CRB1, GEMIN4, COL9A1, CCDC43, ABCG5, STXBP5L, PCOLCE, C4BPA, COL20A1, AGAP5, DNAH9, TPTE2, CCNI2, RAPGEF6, PPP1R13B, PANK4, FMO3, TKFC, CPNE7, NDST1, BCO2, AUP1, VIPR1, DNAH7, NAV3, SRCAP, FCRL1, TNKS, GPBAR1, ZNF705D, TNK2, AVL9, BOLL, CTSC, KRTAP10-7, KALRN, PRR21, MEGF10, SH3BP4, TMCO5A, FBXL18, SEMA4D, TDRD9, AKAP13, ILF3, FHIP2B, PGAP3, SDK2, BICC1, TTN, RIN3, MCAM, KIAA1586, TBC1D3, SLC25A15, BTBD7, COL16A1, SCRG1, PCDH7, DMXL1, DYNC1H1, AGAP1, SNAPC4, ALDH16A1, KCNK13, SLC5A10, GAB2, GOLGA3, CHD1L, PIEZO2, ZNF540, AMPH, DYTN, CA2, GPAT2, CRACR2A, CBX2, ATXN1L, ITGA6, GPA33
Column: 1471-2407-14-470-S2.xlsx-Proband-specific_variants-Unnamed_1
Caption: variants matching to population-derived variant databases (i.e., dbSNP137, ESP6500, and 1000 genomes) were removed; **2**  Additional file 2: Table S2Variants identified in 22 probands. Table S2A. Variants only in single proband; Table S2B. Variants shared among probands  Click here for file

Genes (81): PABPC3, FAM86B1, HLA-DRB1, RGPD4, HNF1B, EYS, CLEC18A, PITRM1, TYRO3, VWF, AQP12B, DDTL, GTF2I, LETMD1, SPATA31A5, AQP7, ANKRD20A1, ODAD1, ZNF492, RGPD3, WASHC2C, NBPF15, ATXN3, CTBP2, TMEM236, FAM86B2, KRTAP10-7, POTEH, ZNF717, DMXL2, TNXB, POTEM, FRG2, PRAMEF13, ANAPC1, RASSF1, SLC25A5, SPATA31A1, FRG1, PRAMEF4, POU2F2, MYOT, PIF1, ANKRD36, PRAMEF15, SPDYE2, ZNF595, RSPO2, KCNH6, CLEC18C, MUC4, ACVR2A, NFKBIZ, PSMB10, ARHGAP36, TDG, MTIF2, NBPF10, CDC27, PCMTD1, ERICH6B, NBPF11, NBPF14, GRIK3, RSPO1, USH2A, PRSS3, RFX6, FAM120A, PARP4, HSPG2, KRT18, CHMP6, TBC1D3, FRG2B, GAB2, PLIN4, KIR3DL2, NRG1, KRT86, DDT
Column: 1471-2407-14-470-S2.xlsx-Shared_variants-Unnamed_1

Paper: PMC4083142
